Paper: PMC8722201 (part 3 of 4)
Gene lists read by software from the paper's tables and supplementary files (Rummagene). Names were converted to human gene symbols, whatever the organism studied; row order is not kept.

Column: 12920_2021_1143_MOESM7_ESM.xlsx-KIRP-Unnamed_13
Caption: only CDKN2A and CDKN2A-AS1 were found using the deleted genes (Fig. 2B; Additional file **7**)  Additional file 7: Table S4. GISTIC2.0 results of deleted genes in CDC, BLCA, KIRC and KIRP cohorts
Genes (376): ACP4, ADM5, AKT1S1, ALDH16A1, AP2A1, AP2S1, ARHGAP35, ASPDH, ATF5, BAX, BBC3, BCAT2, BCL2L12, BICRA, BLOC1S3, BRSK1, BSPH1, C19orf73, C19orf81, C19orf84, C5AR1, C5AR2, CA11, CABP5, CACNG6, CACNG7, CACNG8, CALM3, CARD8, CCDC106, CCDC61, CCDC8, CCDC9, CD33, CD37, CDC42EP5, CEACAM18, CGB1, CGB2, CGB3, CGB5, CGB7, CGB8, CKM, CLASRP, CLDND2, CLEC11A, CNOT3, COX6B2, CPT1C, CRX, CTU1, CYTH2, DACT3, DBP, DHDH, DHX34, DKKL1, DMPK, DMWD, DNAAF3, DPRX, EHD2, ELSPBP1, EMC10, EML2, EMP3, EPN1, EPS8L1, ERCC1, ERCC2, ERVV-1, ERVV-2, ETFB, EXOC3L2, FBXO46, FCAR, FCGRT, FGF21, FIZ1, FKRP, FLT3LG, FOSB, FOXA3, FPR1, FPR2, FPR3, FTL, FUT1, FUT2, FUZ, GARIN5A, GARIN5B, GEMIN7, GFY, GIPR, GNG8, GP6, GPR32, GPR4, GRIN2D, GRWD1, GYS1, HAS1, HIF3A, HRC, HSD17B14, HSPBP1, IGFL1, IGFL2, IGFL3, IGFL4, IGLON5, IL11, IL4I1, INAFM1, IRF2BP1, IRF3, ISOC2, IZUMO1, IZUMO2, JOSD2, KASH5, KCNA7, KCNC3, KCNJ14, KDELR1, KIR2DL1, KIR2DL2, KIR2DL3, KIR2DL4, KIR2DS1, KIR2DS2, KIR2DS3, KIR2DS4, KIR2DS5, KIR3DL1, KIR3DL2, KIR3DL3, KIR3DS1, KLC3, KLK1, KLK10, KLK11, KLK12, KLK13, KLK14, KLK15, KLK2, KLK3, KLK4, KLK5, KLK6, KLK7, KLK8, KLK9, KMT5C, KPTN, LAIR1, LAIR2, LENG1, LENG8, LENG9, LHB, LIG1, LILRA1, LILRA2, LILRA4, LILRA5, LILRA6, LILRB1, LILRB2, LILRB3, LILRB4, LILRB5, LIM2, LIN7B, LMTK3, LRRC4B, MAMSTR, MARK4, MBOAT7, MED25, MEIOSIN, MEIS3, MYADM, MYBPC2, MYH14, MYPOP, NANOS2, NAPA, NAPSA, NAT14, NCR1, NDUFA3, NKG7, NKPD1, NLRP12, NLRP2, NLRP7, NLRP9, NOP53, NOSIP, NOVA2, NPAS1, NR1H2, NTF4, NTN5, NUCB1, NUP62, ODAD1, OPA3, OSCAR, PGLYRP1, PIH1D1, PLA2G4C, PLEKHA4, PNKP, PNMA8A, PNMA8B, POLD1, POLR1G, PPFIA3, PPM1N, PPP1R12C, PPP1R13L, PPP1R15A, PPP1R37, PPP2R1A, PPP5C, PPP6R1, PRKCG, PRKD2, PRMT1, PRPF31, PRR12, PRRG2, PTGIR, PTH2, PTOV1, PTPRH, QPCTL, RASIP1, RCN3, RDH13, RELB, RFPL4A, RFPL4AL1, RPL13A, RPL18, RPL28, RPS11, RPS9, RRAS, RSPH6A, RTN2, RUVBL2, SACK1E, SAE1, SBK2, SBK3, SCAF1, SELENOW, SHANK1, SHISA7, SIGLEC10, SIGLEC11, SIGLEC12, SIGLEC14, SIGLEC16, SIGLEC5, SIGLEC6, SIGLEC7, SIGLEC8, SIGLEC9, SIGLECL1, SIX5, SLC17A7, SLC1A5, SLC6A16, SLC8A2, SNRNP70, SNRPD2, SPACA4, SPACA6, SPHK2, SPIB, SSC5D, STRN4, SULT2A1, SULT2B1, SYMPK, SYNGR4, SYT3, SYT5, TARM1, TBC1D17, TEAD2, TFPT, TMC4, TMEM143, TMEM150B, TMEM160, TMEM190, TMEM238, TMEM86B, TNNI3, TNNT1, TPRX1, TRAPPC6A, TRPM4, TSEN34, TSKS, TTYH1, TULP2, U2AF2, UBE2S, VASP, VN1R2, VN1R4, VRK3, VSIG10L, VSTM1, ZC3H4, ZNF114, ZNF160, ZNF175, ZNF28, ZNF296, ZNF320, ZNF331, ZNF347, ZNF350, ZNF415, ZNF432, ZNF468, ZNF473, ZNF480, ZNF524, ZNF525, ZNF528, ZNF534, ZNF541, ZNF577, ZNF578, ZNF579, ZNF580, ZNF581, ZNF600, ZNF610, ZNF611, ZNF613, ZNF614, ZNF615, ZNF616, ZNF628, ZNF649, ZNF665, ZNF677, ZNF701, ZNF761, ZNF765, ZNF766, ZNF784, ZNF808, ZNF813, ZNF816, ZNF816-ZNF321P, ZNF83, ZNF836, ZNF841, ZNF845, ZNF865, ZNF880, ZNF888, ZSWIM9

Column: 12920_2021_1143_MOESM7_ESM.xlsx-KIRP-Unnamed_15
Caption: only CDKN2A and CDKN2A-AS1 were found using the deleted genes (Fig. 2B; Additional file **7**)  Additional file 7: Table S4. GISTIC2.0 results of deleted genes in CDC, BLCA, KIRC and KIRP cohorts
Genes (119): ACSF3, ADAD2, ADAMTS18, ADAT1, ANKRD11, APRT, ATMIN, ATP2C2, BANP, BCAR1, BCO1, C16orf46, C16orf95, CA5A, CBFA2T3, CDH13, CDH15, CDK10, CDT1, CDYL2, CENPN, CFDP1, CHMP1A, CHST5, CHST6, CIBAR2, CLEC3A, CLMB, CMC2, CMIP, CNTNAP4, COTL1, COX4I1, CPNE7, CRISPLD2, CTRB1, CTRB2, CTU2, CYBA, DBNDD1, DEF8, DNAAF1, DPEP1, DRC4, DYNLRB2, EMC8, FANCA, FBXO31, FOXC2, FOXF1, FOXL1, GABARAPL2, GALNS, GAN, GCSH, GINS2, GSE1, HSBP1, HSD17B2, HSDL1, IL17C, IRF8, JPH3, KARS1, KCNG4, KIAA0513, KLHDC4, KLHL36, LDHD, MAF, MAP1LC3B, MBTPS1, MC1R, MEAK7, MLYCD, MON1B, MPHOSPH6, MTHFSD, MVD, NECAB2, NUDT7, OSGIN1, PABPN1L, PIEZO1, PKD1L2, PLCG2, PRDM7, RNF166, RPL13, SDR42E1, SLC22A31, SLC38A8, SLC7A5, SNAI3, SPATA2L, SPATA33, SPG7, SPIRE2, SYCE1L, TAF1C, TCF25, TERF2IP, TMEM170A, TMEM231, TRAPPC2L, TUBB3, USP10, VAT1L, VPS9D1, WFDC1, WWOX, ZC3H18, ZCCHC14, ZDHHC7, ZFP1, ZFPM1, ZNF276, ZNF469, ZNF778

Column: 12920_2021_1143_MOESM7_ESM.xlsx-KIRP-Unnamed_17
Caption: only CDKN2A and CDKN2A-AS1 were found using the deleted genes (Fig. 2B; Additional file **7**)  Additional file 7: Table S4. GISTIC2.0 results of deleted genes in CDC, BLCA, KIRC and KIRP cohorts
Genes (42): ARL10, B4GALT7, CDHR2, CLTB, CPLX2, DBN1, DDX41, DOK3, DRD1, EIF4E1B, F12, FAF2, FAM153A, FAM193B, FGFR4, GPRIN1, GRK6, HIGD2A, HK3, HRH2, KIAA1191, LMAN2, MXD3, NOP16, NSD1, PDLIM7, PFN3, PRELID1, PRR7, RAB24, RGS14, RNF44, SFXN1, SIMC1, SLC34A1, SNCB, THOC3, TMED9, TSPAN17, UIMC1, UNC5A, ZNF346

Column: 12920_2021_1143_MOESM7_ESM.xlsx-KIRP-Unnamed_22
Caption: only CDKN2A and CDKN2A-AS1 were found using the deleted genes (Fig. 2B; Additional file **7**)  Additional file 7: Table S4. GISTIC2.0 results of deleted genes in CDC, BLCA, KIRC and KIRP cohorts
Genes (73): AARS2, ADGRF1, ADGRF4, ADGRF5, ANKRD66, BAG2, BEND6, BMP5, C6orf141, CD2AP, CDC5L, CENPQ, CILK1, CLIC5, COL21A1, CRISP1, CRISP2, CRISP3, CYP39A1, DEFB110, DEFB112, DEFB113, DEFB114, DRC5, DST, EFHC1, ELOVL5, ENPP4, ENPP5, FBXO9, GCLC, GCM1, GFRAL, GLYATL3, GSTA1, GSTA2, GSTA3, GSTA4, GSTA5, HCRTR2, HMGCLL1, IL17A, IL17F, KIAA1586, KLHL31, LRRC1, MCM3, MEP1A, MLIP, MMUT, OPN5, PAQR8, PGK2, PKHD1, PLA2G7, PRIM2, PTCHD4, RAB23, RCAN2, RHAG, RUNX2, SACK1B, SLC25A27, SPATS1, SUPT3H, TDRD6, TFAP2B, TFAP2D, TINAG, TMEM14A, TNFRSF21, TRAM2, ZNF451

Column: 12920_2021_1143_MOESM7_ESM.xlsx-KIRP-Unnamed_23
Caption: only CDKN2A and CDKN2A-AS1 were found using the deleted genes (Fig. 2B; Additional file **7**)  Additional file 7: Table S4. GISTIC2.0 results of deleted genes in CDC, BLCA, KIRC and KIRP cohorts
Genes (219): ACSL4, ACTRT1, ADGRG4, AFF2, AGTR2, AIFM1, AKAP14, ALG13, AMMECR1, AMOT, APLN, ARHGAP36, ARHGEF6, ATP11C, ATP1B4, BCORL1, BRS3, C1GALT1C1, CAPN6, CCDC160, CD40LG, CD99L2, CETN2, CHRDL1, CNGA2, CRIPTO3, CSAG1, CSAG3, CT45A1, CT45A10, CT45A2, CT45A3, CT45A5, CT45A6, CT45A7, CT45A9, CT47A1, CT47A10, CT47A11, CT47A12, CT47A2, CT47A3, CT47A4, CT47A5, CT47A6, CT47A7, CT47A8, CT47B1, CT55, CT83, CUL4B, CXorf51A, CXorf66, DCAF12L1, DCAF12L2, DCX, DOCK11, ELF4, ENOX2, EOLA1, EOLA2, ETDB, F9, FATE1, FGF13, FHL1, FMR1, FMR1NB, FRMD7, GABRA3, GABRE, GABRQ, GLUD2, GPC3, GPC4, GPR101, GPR119, GPR50, GRIA3, GUCY2F, HAUS7, HMGB3, HPRT1, HS6ST2, HSFX1, HSFX2, HTATSF1, HTR2C, IDS, IGSF1, IL13RA1, IL13RA2, INTS6L, KCNE5, KIAA1210, KLHL13, LAMP2, LDOC1, LHFPL1, LOC100533997, LONRF3, LRCH2, LUZP4, MAGEA1, MAGEA10, MAGEA11, MAGEA12, MAGEA2, MAGEA2B, MAGEA3, MAGEA4, MAGEA6, MAGEA8, MAGEA9, MAGEA9B, MAGEC1, MAGEC2, MAGEC3, MAMLD1, MAP7D3, MBNL3, MCF2, MCTS1, MMGT1, MOSPD1, MTM1, MTMR1, NDUFA1, NKAP, NKRF, NSDHL, NXT2, OCRL, OR13H1, PABIR2, PABIR3, PAK3, PASD1, PGRMC1, PHF6, PLAC1, PLS3, PNMA3, PNMA5, PNMA6A, PRR32, PRRG3, RAB33A, RAP2C, RBMX, RBMX2, RBMXL3, RHOXF1, RHOXF2, RNF113A, RPL39, RTL4, RTL8A, RTL8B, RTL8C, RTL9, SAGE1, SASH3, SERTM2, SH2D1A, SLC25A14, SLC25A43, SLC25A5, SLC6A14, SLC9A6, SLITRK2, SLITRK4, SMARCA1, SMIM10, SMIM10L2A, SMIM10L2B, SOWAHD, SOX3, SPANXA1, SPANXB1, SPANXC, SPANXD, SPANXN1, SPANXN2, SPANXN3, SPANXN4, STAG2, STEEP1, STK26, TENM1, TEX13C, TFDP3, THOC2, TMEM164, TMEM185A, TMEM255A, TREX2, TRPC5, TRPC5OS, UBE2A, UBE2NL, UPF3B, USP26, UTP14A, VGLL1, VMA21, WDR44, XIAP, XPNPEP2, ZBTB33, ZCCHC12, ZDHHC9, ZFP92, ZIC3, ZNF185, ZNF275, ZNF280C, ZNF449, ZNF75D

Column: 12920_2021_1143_MOESM7_ESM.xlsx-KIRP-Unnamed_24
Caption: only CDKN2A and CDKN2A-AS1 were found using the deleted genes (Fig. 2B; Additional file **7**)  Additional file 7: Table S4. GISTIC2.0 results of deleted genes in CDC, BLCA, KIRC and KIRP cohorts
Genes (440): AAK1, ABCG5, ABCG8, ACOXL, ACTG2, ACTR1B, ACTR2, ACTR3, ACYP2, ADD2, ADRA2B, AFF3, AFTPH, ALMS1, ANAPC1, ANKRD23, ANKRD36, ANKRD36B, ANKRD36C, ANKRD39, ANKRD53, ANTXR1, ANXA4, APLF, ARHGAP25, ARHGEF33, ARID5A, ASB3, ASPRV1, ASTL, ATL2, ATOH8, ATP6V1B1, ATP6V1E2, AUP1, B3GNT2, BCL11A, BCL2L11, BIRC6, BMP10, BOLA3, BUB1, C1D, C1GALT1C1L, C2orf15, C2orf42, C2orf68, C2orf78, C2orf81, C2orf92, CALM2, CAMKMT, CAPG, CAPN13, CAPN14, CCDC138, CCDC142, CCDC85A, CCDC88A, CCT4, CCT7, CD207, CD8A, CD8B, CDC42EP3, CDKL4, CEBPZ, CEBPZOS, CEP68, CFAP36, CHAC2, CHCHD5, CHMP3, CHST10, CIAO1, CIMIP6, CKAP2L, CLEC4F, CLHC1, CNGA3, CNNM3, CNNM4, CNOT11, CNRIP1, COA5, COMMD1, COX5B, COX7A2L, CRACDL, CREG2, CRIM1, CRIPT, CTNNA2, CYP1B1, CYP26B1, DCTN1, DEMA1, DGUOK, DHX57, DNAAF10, DNAH6, DOK1, DPP10, DPY30, DQX1, DUSP11, DUSP2, DYNC2LI1, DYSF, ECRG4, EDAR, EFEMP1, EGR4, EHBP1, EHD3, EIF2AK2, EIF2AK3, EIF5B, ELMOD3, EML4, EML6, EMX1, EPAS1, EPCAM, ERLEC1, ETAA1, EVA1A, EXOC6B, FABP1, FAHD2A, FAHD2B, FAM161A, FAM178B, FANCL, FBLN7, FBXO11, FBXO41, FBXO48, FER1L5, FEZ2, FHL2, FIGLA, FOXD4L1, FOXI3, FOXN2, FSHR, GALM, GALNT14, GCC2, GCFC2, GEMIN6, GFPT1, GGCX, GKN1, GKN2, GMCL1, GNLY, GPAT2, GPATCH11, GPR45, GPR75, GPR75-ASB3, GTF2A1L, HAAO, HEATR5B, HK2, HNRNPLL, HTRA2, IL18R1, IL18RAP, IL1A, IL1B, IL1R1, IL1R2, IL1RN, IL33R, IL36A, IL36B, IL36G, IL36R, IL36RN, IL37, IL38, IMMT, INO80B, INPP4A, ITPRIPL1, KANSL3, KCMF1, KCNG3, KCNIP3, KCNK12, KDM3A, KRCC1, LBH, LBX2, LCLAT1, LGALSL, LHCGR, LIMS1, LIMS3, LIPT1, LMAN2L, LONRF2, LOXL3, LRPPRC, LRRTM1, LRRTM4, LTBP1, LYG1, LYG2, M1AP, MAL, MALL, MAP4K3, MAP4K4, MAT2A, MCEE, MCFD2, MDH1, MEIS1, MEMO1, MERTK, MGAT4A, MITD1, MOB1A, MOGS, MORN2, MPHOSPH10, MRPL19, MRPL30, MRPL35, MRPL53, MRPS5, MRPS9, MSH2, MSH6, MTA3, MTHFD2, MTIF2, MTLN, MXD1, NAGK, NAT8, NCAPH, NCK2, NDUFAF7, NEURL3, NFU1, NLRC4, NMS, NOTO, NPAS2, NPHP1, NRXN1, OTX1, OXER1, PAIP2B, PAPOLG, PAX8, PCBP1, PCGF1, PCYOX1, PDCL3, PELI1, PEX13, PIGF, PKDCC, PLEK, PLEKHH2, PLGLB1, PLGLB2, PNO1, PNPT1, POLE4, POLR1A, POLR1B, POU3F3, PPM1B, PPP1R21, PPP3R1, PPP4R3B, PRADC1, PREPL, PRKCE, PRKD3, PROKR1, PROM2, PSD4, PSME4, PTCD3, PUS10, QPCT, RAB11FIP5, RAB1A, RABL2A, RANBP2, RASGRP3, REEP1, REG1A, REG1B, REG3A, REG3G, REL, RETSAT, REV1, RFX8, RGPD1, RGPD2, RGPD3, RGPD4, RGPD5, RGPD6, RGPD8, RHOQ, RMDN2, RMND5A, RNF103, RNF103-CHMP3, RNF149, RNF181, RPIA, RPL31, RPS27A, RTKN, RTN4, SANBR, SEMA4C, SEMA4F, SERTAD2, SFTPB, SFXN5, SH2D6, SH3RF3, SIX2, SIX3, SLC1A4, SLC20A1, SLC30A6, SLC35F5, SLC3A1, SLC4A5, SLC5A7, SLC67A2, SLC8A1, SLC9A2, SLC9A4, SMYD1, SMYD5, SNRNP200, SNRNP27, SNRPG, SOCS5, SOS1, SOWAHC, SPAST, SPMIP9, SPR, SPRED2, SPTBN1, SRBD1, SRD5A2, SRSF7, ST3GAL5, ST6GAL2, STAMBP, STARD7, STON1, STON1-GTF2A1L, STPG4, STRN, SUCLG1, SULT1C2, SULT1C3, SULT1C4, SULT6B1, TACR1, TBC1D8, TCF7L1, TEKT4, TET3, TEX261, TGFA, TGFBRAP1, TGOLN2, THADA, THNSL2, THUMPD2, TIA1, TIMCC, TLX2, TMEM127, TMEM131, TMEM150A, TMEM17, TMEM178A, TMEM182, TMEM247, TMEM87B, TMSB10, TPRKB, TRABD2A, TRIM43, TRIM43B, TSGA10, TSLIG2, TSLIG3A, TSPYL6, TTC27, TTC31, TTC7A, TTL, TXNDC9, UGP2, UNC50, USP34, USP39, UXS1, VAMP5, VAMP8, VAX2, VIT, VPS54, VRK2, VWA3B, WBP1, WDPCP, WDR54, XDH, XPO1, YIPF4, YPEL5, ZAP70, ZC3H6, ZC3H8, ZFP36L2, ZNF2, ZNF514, ZNF638, ZNG1B

Column: 12920_2021_1143_MOESM7_ESM.xlsx-KIRP-Unnamed_25
Caption: only CDKN2A and CDKN2A-AS1 were found using the deleted genes (Fig. 2B; Additional file **7**)  Additional file 7: Table S4. GISTIC2.0 results of deleted genes in CDC, BLCA, KIRC and KIRP cohorts
Genes (15): ADAM29, ASB5, CEP44, FBXO8, GLRA3, GPM6A, HAND2, HMGB2, HPGD, SAP30, SCRG1, SPATA4, SPCS3, VEGFC, WDR17

Column: 12920_2021_1143_MOESM7_ESM.xlsx-KIRP-Unnamed_26
Caption: only CDKN2A and CDKN2A-AS1 were found using the deleted genes (Fig. 2B; Additional file **7**)  Additional file 7: Table S4. GISTIC2.0 results of deleted genes in CDC, BLCA, KIRC and KIRP cohorts
Genes (209): ABCB10, ACBD3, ACTA1, ACTN2, ADSS2, AGT, AHCTF1, AIDA, AKT3, ARF1, ARID4B, ARV1, B3GALNT2, BECN2, BPNT1, BROX, C1orf115, C1orf198, C1orf35, CAPN2, CAPN8, CAPN9, CATSPERE, CCDC185, CCSAP, CDC42BPA, CEP170, CHML, CHRM3, CNIH3, CNIH4, CNST, COA6, COG2, COQ8A, COX20, DEGS1, DESI2, DISC1, DISP1, DNAH14, DRC8, DUSP10, EDARADD, EGLN1, ENAH, EPHX1, EPRS1, ERO1B, EXO1, EXOC8, FAM177B, FAM89A, FBXO28, FH, FMN2, FSAF1, GALNT2, GCSAML, GGPS1, GJC2, GNG4, GNPAT, GPATCH2, GPR137B, GREM2, GUK1, H2AC25, H2BC26, H3-3A, H3-4, HEATR1, HHIPL2, HLX, HNRNPU, IARS2, IBA57, IRF2BP2, ITPKB, JMJD4, KCNK1, KIF26B, KMO, LBR, LEFTY1, LEFTY2, LGALS8, LIN9, LYPD8, LYPLAL1, LYST, MAP10, MAP1LC3C, MAP3K21, MARK1, MIA3, MIXL1, MRPL55, MT1HL1, MTR, NID1, NLRP3, NTPCR, NUP133, NVL, OBSCN, OPN3, OR11L1, OR13G1, OR14A16, OR14C36, OR14I1, OR1C1, OR2AK2, OR2B11, OR2C3, OR2G2, OR2G3, OR2G6, OR2L13, OR2L2, OR2L3, OR2L5, OR2L8, OR2M2, OR2M3, OR2M4, OR2M5, OR2M7, OR2T1, OR2T10, OR2T11, OR2T12, OR2T2, OR2T27, OR2T29, OR2T3, OR2T33, OR2T34, OR2T35, OR2T4, OR2T5, OR2T6, OR2T8, OR2W3, OR6F1, PARP1, PCNX2, PGBD2, PGBD5, PLD5, PRSS38, PSEN2, PYCR2, RAB3GAP2, RAB4A, RBM34, RGS7, RHOU, RNF187, RRP15, RYR2, SCCPDH, SDCCAG8, SDE2, SH3BP5L, SIPA1L2, SLC30A10, SLC35F3, SMYD3, SNAP47, SPATA17, SPMIP3, SPRTN, SRP9, STUM, SUSD4, TAF1A, TAF5L, TARBP1, TBCE, TFB2M, TGFB2, TLR5, TMEM63A, TOMM20, TP53BP2, TRIM11, TRIM17, TRIM58, TRIM67, TSNAX, TTC13, URB2, VN1R5, WDR26, WDR64, WNT3A, WNT9A, ZBTB18, ZNF124, ZNF496, ZNF669, ZNF670, ZNF672, ZNF678, ZNF692, ZNF695, ZP4

Column: 12920_2021_1143_MOESM7_ESM.xlsx-KIRP-Unnamed_28
Caption: only CDKN2A and CDKN2A-AS1 were found using the deleted genes (Fig. 2B; Additional file **7**)  Additional file 7: Table S4. GISTIC2.0 results of deleted genes in CDC, BLCA, KIRC and KIRP cohorts
Genes (238): ABCC4, ACOD1, AKAP11, ALG11, ALG5, ALOX5AP, AMER2, ARL11, ATP12A, ATP7B, ATP8A2, B3GLCT, BORA, BRCA2, C13orf42, C1QTNF9, C1QTNF9B, CAB39L, CBY2, CCDC122, CCDC169, CCDC169-SOHLH2, CCDC70, CCNA1, CDADC1, CDK8, CDX2, CKAP2, CLDN10, CLN5, CNMD, COG3, COG6, COMMD6, CPAP, CPB2, CRYL1, CSNK1A1L, CYSLTR2, DACH1, DCLK1, DCT, DGKH, DHRS12, DIAPH3, DIS3, DLEU7, DNAJC15, DNAJC3, DZIP1, EBPL, EDNRB, EEF1AKMT1, ELF1, ENOX1, EPSTI1, ERICH6B, ESD, EXOSC8, FAM124A, FAM216B, FBXL3, FGF9, FLT1, FLT3, FNDC3A, FOXO1, FREM2, FRY, GJA3, GJB2, GJB6, GPALPP1, GPC5, GPC6, GPR12, GPR180, GSX1, GTF2F2, GTF3A, HMGB1, HNRNPA1L2, HS6ST3, HSPH1, HTR2A, IFT88, IL17D, INTS6, ITM2B, KATNAL1, KBTBD6, KBTBD7, KCNRG, KCTD12, KCTD4, KL, KLF12, KLF5, KLHL1, KPNA3, LACC1, LATS2, LCP1, LHFPL6, LMO7, LNX2, LPAR6, LRCH1, LRRC63, MAB21L1, MED4, MEDAG, MICU2, MIPEP, MLNR, MPHOSPH8, MRPL57, MRPS31, MTIF3, MTMR6, MTRF1, MTUS2, MYCBP2, MZT1, N4BP2L1, N4BP2L2, NAA16, NBEA, NDFIP2, NEK3, NEK5, NHLRC3, NUDT15, NUFIP1, NUP58, OBI1, OLFM4, PABPC3, PAN3, PARP4, PCDH17, PCDH20, PCDH8, PCDH9, PDS5B, PDX1, PHF11, PIBF1, POLR1D, POMP, POSTN, POU4F1, PROSER1, PRR20A, PRR20B, PRR20C, PRR20D, PSPC1, RASL11A, RB1, RBM26, RCBTB1, RCBTB2, RFC3, RFXAP, RGCC, RNASEH2B, RNF17, RNF6, RPL21, RUBCNL, RXFP2, SACS, SAP18, SCEL, SERP2, SERPINE3, SERTM1, SETDB2, SETDB2-PHF11, SGCG, SHISA2, SIAH3, SKA3, SLAIN1, SLC25A15, SLC25A30, SLC46A3, SLC7A1, SLITRK1, SLITRK5, SLITRK6, SMAD9, SMIM2, SOHLH2, SOX21, SPART, SPATA13, SPRY2, SPRYD7, STARD13, STOML3, SUCLA2, SUGT1, SUPT20H, TBC1D4, TDRD3, TEX26, TGDS, THSD1, TMEM272, TNFRSF19, TNFSF11, TPT1, TPTE2, TRIM13, TRPC4, TSC22D1, TUBA3C, UBL3, UCHL3, UFM1, UGGT2, URAD, USP12, USPL1, UTP14C, VPS36, VWA8, WASF3, WBP4, WDFY2, XPO4, ZAR1L, ZC3H13, ZDHHC20, ZMYM2, ZMYM5

Column: 12920_2021_1143_MOESM7_ESM.xlsx-KIRP-Unnamed_29
Caption: only CDKN2A and CDKN2A-AS1 were found using the deleted genes (Fig. 2B; Additional file **7**)  Additional file 7: Table S4. GISTIC2.0 results of deleted genes in CDC, BLCA, KIRC and KIRP cohorts
Genes (86): AGTPBP1, AOPEP, ASPN, AUH, BARX1, BICD2, C9orf153, C9orf40, CARD19, CARNMT1, CDK20, CENPP, CEP78, CKS2, CTSL, DAPK1, DIRAS2, ECM2, FAM120A, FAM120AOS, FANCC, FBP1, FBP2, FGD3, FOXB2, FRMD3, GADD45G, GAS1, GCNT1, GKAP1, GNA14, GNAQ, GOLM1, HNRNPK, IARS1, IDNK, IPPK, ISCA1, KIF27, NAA35, NFIL3, NINJ1, NMRK1, NOL8, NTRK2, NUTM2F, NXNL2, OGN, OMD, OSTF1, PCSK5, PHF2, PRUNE2, PSAT1, PTPDC1, QNG1, RASEF, RFK, RMI1, ROR2, RORB, S1PR3, SECISBP2, SEMA4D, SHC3, SLC28A3, SLC71A2, SPATA31C1, SPATA31C2, SPATA31D1, SPATA31D3, SPATA31D4, SPATA31E1, SPIN1, SPTLC1, SUSD3, SYK, TLE1, TLE4, TRPM6, TUT7, UBQLN1, VPS13A, WNK2, ZNF169, ZNF484

Column: 12920_2021_1143_MOESM7_ESM.xlsx-KIRP-Unnamed_30
Caption: only CDKN2A and CDKN2A-AS1 were found using the deleted genes (Fig. 2B; Additional file **7**)  Additional file 7: Table S4. GISTIC2.0 results of deleted genes in CDC, BLCA, KIRC and KIRP cohorts
Genes (181): ABHD1, ACP1, ADAM17, ADCY3, ADGRF3, ADI1, AGBL5, ALK, ALKAL2, ALLC, APOB, ASAP2, ASXL2, ATAD2B, ATP6V1C2, ATRAID, BABAM2, BIRC6, CAD, CAPN13, CAPN14, CCDC121, CENPA, CENPO, CGREF1, CIB4, CIMIP2C, CIMIP5, CLIP4, CMPK2, COLEC11, CPSF3, CYRIA, CYS1, DCDC2C, DDX1, DNAJC27, DNAJC5G, DNMT3A, DPY30, DPYSL5, DRC1, DTNB, E2F6, EFR3B, EHD3, EIF2B4, EIPR1, EMILIN1, FAM110C, FAM228A, FAM228B, FKBP1B, FNDC4, FOSL2, GALNT14, GAREM2, GCKR, GDF7, GEN1, GPN1, GREB1, GRHL1, GTF3C2, HADHA, HADHB, HPCAL1, HS1BP3, IAH1, ID2, IFT172, ITGB1BP1, ITSN2, KCNF1, KCNK3, KCNS3, KHK, KIDINS220, KIF3C, KLF11, KLHL29, KRTCAP3, LAPTM4A, LBH, LCLAT1, LDAH, LPIN1, LRATD1, LTBP1, MAPRE3, MATN3, MBOAT2, MEMO1, MFSD2B, MPV17, MRPL33, MSGN1, MYCN, MYT1L, NBAS, NCOA1, NLRC4, NOL10, NRBP1, NT5C1B, NT5C1B-RDH14, NTSR2, ODC1, OSR1, OST4, OTOF, PCARE, PDIA6, PFN4, PLB1, POMC, PPM1G, PPP1CB, PREB, PRR30, PTRHD1, PUM2, PXDN, RAB10, RAD51AP2, RASGRP3, RBKS, RDH14, RHOB, RNASEH1, RNF144A, ROCK2, RPS7, RRM2, RSAD2, SDC1, SELENOI, SF3B6, SH3YL1, SLC30A3, SLC30A6, SLC35F6, SLC4A1AP, SLC5A6, SLC66A3, SMC6, SNTG2, SNX17, SOX11, SPAST, SPATA31H1, SPDYA, SRD5A2, SUPT7L, TAF1B, TCF23, TDRD15, TMEM18, TMEM214, TOGARAM2, TP53I3, TPO, TRAPPC12, TRIB2, TRIM54, TRMT61B, TSLIG3A, TTC27, TTC32, UBXN2A, UCN, VSNL1, WDCP, WDR35, WDR43, XDH, YIPF4, YPEL5, YWHAQ, ZNF512, ZNF513

Column: 12920_2021_1143_MOESM9_ESM.xlsx-CDC-Unnamed_1
Caption: common genes were found among amplified genes (Additional file 8: Fig. S4A; Additional file **9**)  Additional file 9: Table S5. GISTIC2.0 results of amplified genes in CDC, BLCA, KIRC and KIRP cohorts
Genes (12): AP5Z1, FBXL18, FOXK1, MMD2, PAPOLB, RADIL, RBAK, RBAK-RBAKDN, SDK1, SLC29A4, TNRC18, WIPI2

Column: 12920_2021_1143_MOESM9_ESM.xlsx-CDC-Unnamed_3
Genes (13): ADGRB1, ARC, CYP11B1, GML, JRK, LY6D, LY6K, LYNX1, LYPD2, PSCA, SLURP1, THEM6, TSNARE1

Column: 12920_2021_1143_MOESM9_ESM.xlsx-CDC-Unnamed_4
Genes (116): ABCA3, AMDHD2, ANTKMT, ARHGDIG, ATP6V0C, AXIN1, BAIAP3, BRICD5, C1QTNF8, CACNA1H, CAPN15, CASKIN1, CCDC154, CCDC78, CCNF, CEMP1, CHTF18, CIAO3, CLCN7, CRAMP1, DECR2, DNASE1L2, E4F1, ECI1, ELOB, EME2, FAHD1, FAM234A, FBXL16, GFER, GNG13, GNPTG, HAGH, HAGHL, HBA1, HBA2, HBM, HBQ1, HBZ, HS3ST6, IFT140, IGFALS, JMJD8, KCTD5, LMF1, LUC7L, MAPK8IP3, MCRIP2, MEIOB, METRN, METTL26, MLST8, MPG, MRPL28, MRPS34, MSLN, MSRB1, NDUFB10, NHERF2, NHLRC4, NME3, NME4, NOXO1, NPRL3, NPW, NTHL1, NTN3, NUBP2, PDIA2, PDPK1, PGAP6, PGP, PIGQ, PKD1, POLR3K, PRR35, PRSS27, PTX4, RAB11FIP3, RAB26, RAB40C, RGS11, RHBDF1, RHBDL1, RHOT2, RNF151, RNPS1, RPL3L, RPS2, RPUSD1, SNRNP25, SOX8, SPSB3, SRRM2, SSTR5, STUB1, SYNGR3, TBC1D24, TBL3, TEDC2, TELO2, TMEM204, TPSAB1, TPSB2, TPSD1, TPSG1, TRAF7, TSC2, TSR3, UBE2I, UNKL, UQCC4, WDR24, WDR90, WFIKKN1, ZNF598

Column: 12920_2021_1143_MOESM9_ESM.xlsx-CDC-Unnamed_5
Genes (88): ANO9, AP2A2, ART1, ART5, ASCL2, B4GALNT4, BET1L, BRSK2, C11orf21, CARS1, CD151, CD81, CDHR5, CDKN1C, CEND1, CHID1, CHRNA10, CIMAP1A, CRACR2B, CTSD, DEAF1, DRD4, DUSP8, EPS8L2, GATD1, HRAS, IFITM1, IFITM10, IFITM2, IFITM3, IFITM5, IGF2, INS, INS-IGF2, IRF7, KCNQ1, KRTAP5-1, KRTAP5-2, KRTAP5-3, KRTAP5-4, KRTAP5-5, KRTAP5-6, LMNTD2, LRRC56, LSP1, MOB2, MRGPRE, MRGPRG, MRPL23, MUC2, MUC5AC, MUC5B, MUC6, NAP1L4, NLRP6, OSBPL5, PANO1, PGGHG, PHLDA2, PHRF1, PIDD1, PKP3, PNPLA2, POLR2L, PSMD13, PTDSS2, RASSF7, RIC8A, RNH1, RPLP2, SCGB1C1, SCT, SIGIRR, SIRT3, SLC25A22, SLC67A1, SYT8, TALDO1, TH, TMEM80, TNNI2, TNNT3, TOLLIP, TRPM5, TSPAN32, TSPAN4, TSSC4, ZNF195

Column: 12920_2021_1143_MOESM9_ESM.xlsx-CDC-Unnamed_6
Genes (188): AANAT, ACOX1, ACTG1, AFMID, ALYREF, ANAPC11, ARHGDIA, ARL16, ARMC7, ASPSCR1, ATP5PD, BAHCC1, BAIAP2, BIRC5, BTBD17, C1QTNF1, CANT1, CARD14, CASKIN2, CBX2, CBX4, CBX8, CCDC137, CCDC40, CCDC57, CD300A, CD300C, CD300E, CD300LB, CD300LD, CD300LF, CD7, CDC42EP4, CDK3, CDR2L, CENPX, CEP131, CEP295NL, CHMP6, CSNK1D, CYBC1, CYGB, CYTH1, DCXR, DNAH17, DNAI2, DUS1L, EIF4A3, ENDOV, ENGASE, ENPP7, ERLN, EVPL, EXOC7, FAAP100, FADS6, FASN, FBF1, FDXR, FN3K, FN3KRP, FOXJ1, FOXK2, FSCN2, GAA, GALK1, GALR2, GCGR, GGA3, GPR142, GPRC5C, GPS1, GRB2, GRIN2C, H3-3B, HEXD, HGS, HID1, IL40, ITGB4, JMJD6, JPT1, KCTD2, KIF19, LGALS3BP, LLGL2, LMTK1, LRRC45, MAFG, MCRIP1, METRNL, METTL23, MFSD11, MGAT5B, MIF4GD, MRPL12, MRPL38, MRPL58, MRPS7, MXRA7, MYADML2, MYO15B, NARF, NAT9, NDUFAF8, NHERF1, NOTUM, NPB, NPLOC4, NPTX1, NT5C, NUP85, OGFOD3, OTOP2, OTOP3, OXLD1, P4HB, PCYT2, PDE6G, PGS1, PPP1R27, PRCD, PRPSAP1, PVALEF, PYCR1, QRICH2, QTGAL, RAB37, RAB40B, RAC3, RBFOX3, RECQL5, RFNG, RHBDF2, RNF157, RNF213, RPL38, RPTOR, SAP30BP, SDK2, SEC14L1, SECTM1, SGSH, SIRT7, SLC16A3, SLC16A5, SLC25A10, SLC25A19, SLC26A11, SLC38A10, SLC38A12, SMIM5, SOCS3, SPHK1, SRP68, SRSF2, ST6GALNAC1, ST6GALNAC2, SUMO2, SYNGR2, TBC1D16, TBCD, TEN1, TEPSIN, TEX19, TIMP2, TK1, TMC6, TMC8, TMEM235, TMEM94, TNRC6C, TRIM47, TRIM65, TSEN54, TSPAN10, TTYH2, UBALD2, UBE2O, UNC13D, UNK, USH1G, USP36, UTS2R, WBP2, WDR45B, ZACN, ZNF750

Column: 12920_2021_1143_MOESM9_ESM.xlsx-CDC-Unnamed_7
Genes (247): ABCA7, ABHD17A, ACER1, ACSBG2, ACTL9, ADAMTS10, ADAMTSL5, ADAT3, ADGRE1, ALKBH7, AMH, ANGPTL4, ANKRD24, AP3D1, APBA3, APC2, ARHGAP45, ARHGEF18, ARID3A, ARRDC5, ATCAY, ATP5F1D, ATP8B3, AZU1, BSG, BTBD2, C19orf25, C2CD4C, C3, CACTIN, CAMSAP3, CAPS, CATSPERD, CBARP, CCL25, CD209, CD320, CD70, CDC34, CELF5, CERS4, CFD, CHAF1A, CIMAP1D, CIRBP, CLEC4G, CLEC4M, CLPP, CNN2, CRB3, CREB3L3, CSNK1G2, CTXN1, DAPK3, DAZAP1, DENND1C, DIRAS1, DOHH, DOT1L, DPP9, DUS3L, EBI3, EEF2, EFNA2, ELANE, ELAVL1, EVI5L, FAM174C, FBN3, FCER2, FEM1A, FGF22, FSD1, FSTL3, FUT3, FUT5, FUT6, FZR1, GADD45B, GAMT, GIPC3, GNA11, GNA15, GNG7, GPR108, GPX4, GRIN3B, GTF2F1, GZMM, HCN2, HDGFL2, HMG20B, HNRNPM, HSD11B1L, INSR, IZUMO4, JSRP1, KANK3, KDM4B, KHSRP, KISS1R, KLF16, LINGO3, LMNB2, LONP1, LRG1, LRRC8E, LSM7, MADCAM1, MAP2K2, MAP2K7, MATK, MBD3, MBD3L2, MBD3L3, MBD3L4, MBD3L5, MCEMP1, MCOLN1, MED16, MEX3D, MFSD12, MICOS13, MIDN, MIER2, MISP, MKNK2, MLLT1, MOB3A, MPND, MRPL54, MYDGF, MYO1F, NCLN, NDUFA11, NDUFA7, NDUFS7, NFIC, NMRK2, NRTN, OAZ1, ONECUT3, OR4F17, PALM, PCP2, PCSK4, PEAK3, PET100, PEX11G, PIAS4, PIP5K1C, PLEKHJ1, PLIN3, PLIN4, PLIN5, PLK5, PLPP2, PLPPR3, PNPLA6, POLR2E, POLRMT, PRAM1, PRR22, PRR36, PRSS57, PRTN3, PSPN, PTBP1, PTPRS, R3HDM4, RAB11B, RANBP3, RAX2, REEP6, RETN, REXO1, RFX2, RNF126, RPL36, RPS15, RPS28, S1PR4, SAFB, SAFB2, SAXO5, SBNO2, SCAMP4, SEMA6B, SF3A2, SGTA, SH2D3A, SH3GL1, SHC2, SHD, SIRT6, SLC25A23, SLC25A41, SLC39A3, SMIM24, SNAPC2, SPMAP2, SPPL2B, STAP2, STK11, STXBP2, TBXA2R, TCF3, TEKTIP1, TGFBR3L, THOP1, TICAM1, TIMM13, TIMM44, TINCR, TIPE1, TJP3, TLE2, TLE5, TLE6, TMEM259, TMIGD2, TMPRSS9, TNFSF14, TNFSF9, TPGS1, TRAPPC5, TRIP10, TUBB4A, UBXN6, UHRF1, UQCR11, VAV1, VMAC, WDR18, XAB2, YJU2, ZBTB7A, ZFR2, ZNF358, ZNF414, ZNF554, ZNF555, ZNF556, ZNF557, ZNF57, ZNF77, ZNRF4

Column: 12920_2021_1143_MOESM9_ESM.xlsx-CDC-Unnamed_10
Genes (27): ADAM8, ADGRA1, CALY, CFAP46, CYP2E1, DPYSL4, DUX4, ECHS1, FRG2B, FUOM, INPP5A, JAKMIP3, KNDC1, LRRC27, MTG1, NKX6-2, PAOX, PRAP1, PWWP2B, SCART1, SPRN, STK32C, SYCE1, TUBGCP2, UTF1, VENTX, ZNF511

Column: 12920_2021_1143_MOESM9_ESM.xlsx-CDC-Unnamed_11
Genes (61): ACSF3, ANKRD11, APRT, BANP, C16orf95, CA5A, CBFA2T3, CDH15, CDK10, CDT1, CHMP1A, CIBAR2, CLMB, COX4I1, CPNE7, CTU2, CYBA, DBNDD1, DEF8, DPEP1, DRC4, EMC8, FANCA, FBXO31, FOXC2, FOXF1, FOXL1, GALNS, GINS2, GSE1, IL17C, IRF8, JPH3, KIAA0513, KLHDC4, MAP1LC3B, MC1R, MTHFSD, MVD, PABPN1L, PIEZO1, PRDM7, RNF166, RPL13, SLC22A31, SLC7A5, SNAI3, SPATA2L, SPATA33, SPG7, SPIRE2, TCF25, TRAPPC2L, TUBB3, VPS9D1, ZC3H18, ZCCHC14, ZFPM1, ZNF276, ZNF469, ZNF778

Column: 12920_2021_1143_MOESM9_ESM.xlsx-CDC-Unnamed_12
Genes (45): AGXT, ANKMY1, ANO7, AQP12A, AQP12B, ASB1, ATG4B, BOK, CAPN10, COPS9, D2HGDH, DTYMK, DUSP28, ERFE, ESPNL, FARP2, GAL3ST2, GPC1, GPR35, HDAC4, HDLBP, HES6, IFT54, ILKAP, ING5, KIF1A, KLHL30, MAB21L4, MTERF4, NDUFA10, NEU4, OR6B2, OR6B3, OTOS, PASK, PDCD1, PER2, PPP1R7, RNPEPL1, RTP5, SCLY, SNED1, STK25, THAP4, TWIST2
